Source: Rummagene, which extracts columns of genes from supplementary tables. Genes are given as human symbols even where the study used another organism, and not in the table's order.

Genes (9): AXL BLVRA CXCL1 FOS IFNG PIM1 SERPINE1 SIK1 STK40
Column: 12672_2025_Article_2477.nxml-Table_2-Gene

Genes (6): AXL CXCL1 IFNG PIM1 SERPINE1 STK40
Column: 12672_2025_Article_2477.nxml-Table_3-Gene; 12672_2025_2477_MOESM10_ESM.xlsx-correlation_cor-gene; 12672_2025_2477_MOESM12_ESM.xlsx-precheck_correlation_cor-gene

Genes (272): AAK1 ABI3 ACLY ADCK5 AGT AKR1B1 AKT1 ALOX15B AR ARPC1B ASF1A ASPH ATF7IP ATM AURKA AXL BAG3 BCL6 BHLHE40 BLK BLVRA BMI1 BRAF BRCA1 BRD7 BTG3 CAV1 CAVIN1 CBX7 CBX8 CCN1 CCND1 CDK1 CDK18 CDK2AP1 CDK4 CDK6 CDKN1A CDKN1B CDKN1C CDKN2A CDKN2AIP CDKN2B CEBPB CENPA CHEK1 CIP2A CKB CPEB1 CSNK1A1 CTNNAL1 CXCL1 CXCL8 DDB2 DEK DGCR8 DHCR24 DHX9 DLX2 DPY30 DUSP16 DUSP3 E2F1 EHF ENDOG EPHA3 ERRFI1 ETS1 ETS2 EWSR1 EZH2 FASTK FBXO31 FOS FOXM1 FOXO3 FXR1 G6PD GAPDH GATA4 GKN1 GLB1 GNG11 GRK6 HDAC1 HDAC4 HEPACAM HIVEP1 HJURP HK3 HMGB1 HRAS HSPA5 HSPB2 ID1 ID4 IFNG IGFBP1 IGFBP3 IGFBP5 IGFBP6 IL1A ING1 ING2 IRF3 IRF5 IRF7 ITGB4 ITPK1 ITPKB ITSN2 KCNJ12 KDM4A KDM5B KL KSR2 LATS1 LEO1 LGALS3 LIMA1 LIMK1 MAD2L1 MAGEA2 MAGOH MAP2K1 MAP2K2 MAP2K3 MAP2K6 MAP2K7 MAP3K6 MAP3K7 MAP4K1 MAPK12 MAPK14 MAPKAPK5 MAST1 MATK MCL1 MCRS1 MDH1 MECP2 MMP9 MOB3A MORC3 MVK MXD4 MYC MYLK NADK NANOG NDRG1 NEK1 NEK4 NEK6 NFE2L2 NINJ1 NOTCH3 NOX4 NR2E1 NTN4 NUAK1 OTX2 P3H1 PAK4 PATZ1 PBRM1 PCGF2 PDCD10 PDIK1L PDPK1 PDZD2 PEBP1 PEX19 PIAS4 PIM1 PKM PLA2R1 PML PMVK PNPT1 POT1 POU5F1 PPM1B PPM1D PRKCD PRKCH PRMT6 PROX1 PRPF19 PSMB5 PSMD14 PTTG1 RAD21 RAF1 RB1 RBP2 RBX1 RNASEL RPS6KA6 RSL1D1 RUNX1 RUVBL2 SELENOH SENP1 SENP2 SENP7 SERPINE1 SFN SGK1 SIK1 SIN3B SIRT1 SIRT6 SIX1 SLC13A3 SLC16A7 SMARCA4 SMARCB1 SMG1 SMURF2 SNAI1 SOCS1 SOD1 SORBS2 SOX2 SOX5 SP1 SPIN1 SPOP SRC SREBF1 SRSF1 STAT5B STK32C STK40 SUPT5H SYK TACC3 TBX2 TERF2 TERT TFAP4 TFDP1 TGFB1I1 TLR3 TMSB4X TNFSF13 TNFSF15 TOP1 TP53 TP63 TPR TRIM28 TRPM8 TXN TXNIP TYK2 UBTD1 USP1 VEGFA VENTX WNT16 WNT2 WRN WT1 WWP1 XAF1 YAP1 YPEL3 ZFP36 ZMAT3 ZNF148
Column: 12672_2025_2477_MOESM7_ESM.xlsx-CS-RGs-Gene

Genes (51): ADORA2A BTLA BTN2A1 BTN2A2 BTN3A1 BTNL3 BTNL9 CD160 CD209 CD226 CD27 CD274 CD276 CD28 CD40 CD40LG CD47 CD70 CD80 CD86 CD96 CEACAM1 CTLA4 HAVCR2 ICOS ICOSLG IDO1 KIR2DL1 KIR2DL3 KIR2DL4 KIR3DL1 KIR3DL2 KIR3DL3 LAG3 LGALS9 PDCD1 PDCD1LG2 PVR SIRPA TDO2 TIGIT TNFRSF14 TNFRSF18 TNFRSF4 TNFRSF9 TNFSF14 TNFSF18 TNFSF4 TNFSF9 VSIR VTCN1
Column: 12672_2025_2477_MOESM8_ESM.xlsx-Sheet1-genes

Genes (18): ADORA2A BTNL3 CD209 CD276 CD28 CD47 CD86 HAVCR2 LGALS9 PDCD1LG2 SIRPA TDO2 TNFRSF14 TNFRSF4 TNFSF14 TNFSF18 TNFSF4 VSIR
Column: 12672_2025_2477_MOESM11_ESM.xlsx-correlation_cor-gene; 12672_2025_2477_MOESM12_ESM.xlsx-precheck_correlation_cor-cell

Paper: PMC12130386
